Source: Rummagene, which extracts columns of genes from supplementary tables. Genes are given as human symbols even where the study used another organism, and not in the table's order.

Genes (8): STK11 RB1 FAP LIAS MEN1 PKHD1 LYPD1 DSG2
Column: 41525_2024_Article_394.nxml-Table_1-Clinical_diagnosis

Genes (147): RBM15 EXT2 TMEM127 TGFBR2 PRKDC FANCB CYLD TSC2 CDKN1C MUTYH CTNNA1 POLE SMAD4 GNAS ATM PIK3CA ERCC5 APC ALK PALLD PALB2 CDC73 SMARCB1 BRCA2 KRAS RECQL4 SDHAF2 PRF1 RAD51B CDK4 CDKN1B STK11 RAD51C DIS3L2 ABRAXAS1 RNF139 MITF WT1 GALNT12 FANCM FANCA TP53 DDB2 FH FAF1 TERT EXT1 CDH1 NF2 DICER1 ATR MEN1 PRKAR1A RET SPINK1 AIP PTCH1 PRSS1 VHL NF1 PTCH2 RAD51D AKT1 MLH1 FANCF MSH6 KIF1B GEN1 CDKN2C GPC3 NSD1 PTEN CEBPA FLCN BRCA1 EGFR NTHL1 XPC HOXB13 POT1 FANCE XPA XRCC2 MET CDKN2A SDHA FANCD2 TGFBR1 FANCL MAX BMPR1A SBDS CHEK2 WRN RUNX1 SDHD MSH2 RPS20 RNF43 SDHC RHBDF2 RAD50 CDKN2B GREM1 MRE11 SMARCA4 PMS2 BAP1 RECQL GATA2 SLX4 PHOX2B BUB1B ERCC3 BRIP1 BARD1 SEC23B PDGFRA EPCAM SMAD3 FANCI TSC1 BLM HRAS SDHB ESR1 AXIN2 RB1 ELAC2 NBN CASR FANCG EZH2 POLH KIT ERCC4 SMARCE1 FANCC POLD1 ERCC2 PTH1R MLH3 PPM1D SUFU CFTR MC1R MSH3
Column: 41525_2024_394_MOESM3_ESM.xlsx-SupplementaryData1-Unnamed_3

Genes (13): MAX SUFU MSH6 TOE1 EPCAM ALK APC XPC MUTYH KIT SLC33A2 RAD51C FANCM
Column: 41525_2024_394_MOESM4_ESM.xlsx-SupplementaryData2-Unnamed_60

Paper: PMC10874402
